Gene lists read by software from the paper's tables and supplementary files (Rummagene). Names were converted to human gene symbols, whatever the organism studied; row order is not kept.

Genes (112): ACTR3, ADGRE3, AIF1, ANXA1, ARRB2, ASAH1, B4GALT5, C19orf38, C19orf53, C1orf162, C5AR1, CAPNS1, CCDC186, CD68, CDA, CEACAM4, CFP, CHST15, CLEC12A, CLEC4E, CSTA, DEFA1B, EIF2AK2, EVI2A, EVI2B, FBXL5, FCER1G, FGL2, GAPT, GLIPR1, GMFG, GNG5B, HERC5, HIF1A, HIGD2A, HLA-DRA, HSD17B11, IFI44L, IFI6, IFIT1, IFIT2, IFNGR1, IGSF6, IL13RA1, LMBRD1, LRP10, MBD2, MEGF9, METTL9, MMP9, MNDA, MRPS21, MX1, NAMPT, NAPA, NCF4, NOP10, OAS1, OGFRL1, OSBPL8, OSTF1, P2RX1, P2RY13, PDCD6IP, PI3, PLBD1, PPBP, PRAM1, PRICKLE4, PSME3, RAB31, RAB8A, RAB8B, RGS18, RGS2, RHOT1, RNASE2, RNASE3, RNF13, RNF19B, RPL12, RPL21, RPL26, RPL41, RPS19, RPS27, S100A12, S100A8, S100A9, SAMD9, SAMD9L, SAT1, SCIMP, SIGLEC14, SKAP2, SNAP23, SNX6, SOS2, SSH2, TAF7, TASL, TLR8, TMSB10, TNFSF10, TOR1A, TREM1, TREML2, TXN, UBE2D1, UBE2R2, VMP1, ZCCHC2
Column: Table_1.XLSX-Tabelle1-Table_S4_Differentially_regulated_gene_set_Between_UCB_patients_and_Healthy_group_in_ArrayStar_analysis
Caption: total of 141 differentially regulated genes, all of which were upregulated in UCB patients (**Table S4**)  Click here for additional data file

Paper: PMC6962349
